Source: Rummagene, which extracts columns of genes from supplementary tables. Genes are given as human symbols even where the study used another organism, and not in the table's order.

Genes (133): ABCA13, ABCB6, ADGRL3, AIPL1, ALPL, ALS2CL, ANKS1B, AP3B1, APLP1, ASIC4, BACH2, BCL9, BICD1, CDH23, CERT1, CHD7, CHIC1, CMKLR2, CPD, CPSF1, CRB2, CREB5, CUL3, DAPK3, DDO, DDX10, DHX38, DMBX1, DNAH9, DNAJC5B, DSC1, DSG2, DST, DTNA, EFHD2, EIF3H, ELMO2, ENKD1, FABP2, FAN1, FBN2, FGFR4, FTSJ3, FYCO1, GANAB, GRIP2, GRM8, GTPBP1, GTPBP4, HIVEP2, HUWE1, ITGA7, ITPR3, KCNH5, KCNH6, KCNJ15, KDM5A, KDM5B, KMT5B, KPNA1, LAMA5, LAMB2, LAMC1, LIG1, LRP2, LRPPRC, LZTR1, MAP2K7, MASTL, MED20, MINK1, MPI, MYEF2, MYRF, NAA15, NAA16, NCAPD3, NCKAP1, NCKAP5, NEURL2, NF1, NFATC2, NOP2, NR6A1, NTM, NUB1, NUCB1, NUP62, OBSCN, OS9, PABPC4L, PAPSS1, PDCD1LG2, PFKM, PHIP, PIK3CD, PITX2, PKN3, PPWD1, PRP4K, PTCH1, PYM1, RAB10, RAB11FIP4, RDH5, RNF20, RNF44, RUFY2, SBNO2, SERPINH1, SMAD2, SMAD4, SOS1, SSH2, STAB1, SUPT5H, TARS2, TENM4, TFIP11, TLN1, TOMM40L, TSHZ1, TTN, TWF2, UBE2B, UNC13C, USH1C, USP34, USP44, VPS13C, WASHC5, WDR5, XRCC5
Column: elife-22617-supp1.xlsx-Sheet1-Unnamed_2; elife-22617-supp2.xlsx-Sheet1-Unnamed_1
Caption: the PCGC study for which multiple independent UAS-RNAi lines are available (134 total genes, **Supplementary file 1**)  134 de novo mutated genes from CHD study participants with corresponding Drosophila homologs showing conservation score (Hu et al., 2011), function (from Flybase) and mortality index (determined by crossing homozygous UAS-RNAi transgenic flies with flies bearing a 4XHand-Gal4 driver balanced over CyO, progeny flies that emerge as adults with curly wings (CyO, no transgene expression) vs. straight wings (4XHand-Gal4 driven UAS-RNAi transgene expression in cardioblasts) are recorded and the lethal rate attributable to RNAi heart expression is calculated as (Curly – Straight / Curly) X 100 = % Mortality).Patient identification number, human gene, mutation type and category (DH, damaging mutation in gene with homolog expression high in embryonic day 14.5 mouse heart (emh); CH, mutation in phylogenetically conserved region of gene with homolog expression high in emh; NH, mutation in phylogenetically nonconserved region of gene with homolog expression high in emh; DL, damaging mutation in gene with homolog expression low in emh; CL, mutation in phylogenetically conserved region of gene with homolog expression low in emh; NL, mutation in phylogenetically nonconserved region of gene with homolog expression low in emh) are from (Zaidi et al., 2013).DOI: http://dx.doi.org/10.7554/eLife.22617.011

Paper: PMC5300701
